Gene lists read by software from the paper's tables and supplementary files (Rummagene). Names were converted to human gene symbols, whatever the organism studied; row order is not kept.

Genes (10): NEK1, UBQLN2, SETX, PFN1, TBK1, SOD1, FUS, TARDBP, VAPB, OPTN
Column: nihpp-rs3721598v1.nxml--ALS_Confirmed

Genes (13): SPG11, ALS2, CHCHD10, ATXN2, VCP, KIF5A, GRN, SIGMAR1, DCTN1, CHMP2B, FIG4, ERLIN2, MATR3
Column: nihpp-rs3721598v1.nxml--ALS_Plus

Genes (8): LGALSL, ERBB4, TIA1, DNAJC7, CCNF, TUBA4A, GLT8D1, ANXA11
Column: nihpp-rs3721598v1.nxml--ALS_Replication_Needed

Genes (7): EWSR1, NEFH, ANG, PRPH, SQSTM1, TAF15, DAO
Column: nihpp-rs3721598v1.nxml--ALS_Weak_Evidence

Paper: PMC10775375
